Gene lists read by software from the paper's tables and supplementary files (Rummagene). Names were converted to human gene symbols, whatever the organism studied; row order is not kept.

Genes (9): ACR, ACTA2, AMH, AR, BOLL, CREM, CYP11A1, INSL3, SOX9
Column: hoag098_supplementary_data.docx-0-Antibody

Paper: PMC13800338
